Paper: PMC5201418
Gene lists read by software from the paper's tables and supplementary files (Rummagene). Names were converted to human gene symbols, whatever the organism studied; row order is not kept.

Column: elife-20198-supp1.docx-0-
Caption: brucei Lister 427 genomic DNA with primers p1 and p2 (primers are listed in **Supplementary file 1**)  Primers used in molecular cloning of the expression constructs.DOI: http://dx.doi.org/10.7554/eLife.20198.021
Genes (5): EXOSC2, EXOSC10, EXOSC8, EXOSC6, EXOSC9
